Paper: PMC3609796
Source: Rummagene, which extracts columns of genes from supplementary tables. Genes are given as human symbols even where the study used another organism, and not in the table's order.

Column: pone.0059753.s004.doc-0-Gene_Symbol
Caption: [33]. We have listed the overlapped genes of our microarray data in supplementary material **Table S2**  The overlapping genes in our microarray analysis with other published microarray papers. (DOC)  Click here for additional data file
Genes (23): LEP INSL4 EBI3 RDH13 FSTL3 CRH ENG FLT4 CCK CDO1 ANPEP HTRA1 INHBA BCL6 FLT1 INHA CX3CR1 VCAM1 JAG1 FOSB TREM1 PAPPA2 SIGLEC6
